Paper: PMC12315397
Gene lists read by software from the paper's tables and supplementary files (Rummagene). Names were converted to human gene symbols, whatever the organism studied; row order is not kept.

Column: 40104_2025_1223_MOESM1_ESM.xlsx-Down-Gene_name
Genes (316): ABRACL ACP1 ADI1 AFM AIP AK2 AK3 AKR1A1 AKR1B1 AKR1D1 ALB ANP32A ANP32B ANXA2 ANXA5 ANXA6 ARHGAP1 ARL6IP1 ARL6IP5 ARL6IP6 ARMC10 ARPC3 ARPC5 ASPN ATG5 ATP5PB ATP5PD ATP5PO ATP6V1C1 ATP6V1E1 ATP6V1F ATP6V1G1 AUH BAG5 BAK1 BANF1 BAX BCAP31 BCL10 BICD2 BZW1 CA13 CAB39 CAB39L CALU CASP7 CBFB CCDC51 CDX4 CHCHD3 CHMP1A CHMP2A CHMP2B CHMP4B CHP1 CHP2 CLIC2 CNPY4 CNRIP1 COL14A1 COL1A2 COL5A1 COL5A2 COL9A2 COMMD10 COPE COPS2 COPS4 COPS7B COX7A2 CRTAP CWC15 CYCS CYRIB DBN1 DCAF13 DCTN3 DDAH1 DHPS DIABLO DMAC2L DNAJC19 DNAJC3 DNAJC8 DNAJC9 DOHH DPT EBP EED EFHD2 EIF1B EIF3E EIF3M ERP29 EXOC5 EXOC6B EXOC7 FABP1 FAF2 FAM162A FAM180B FNBP1 FNTA FSTL1 FTH1 GBP6 GCHFR GGPS1 GKN1 GKN2 GLT8D2 GM2A GMFB GNA11 GNG12 GRB2 GRPEL1 GSKIP GSTK1 GSTM3 GSTP1 GSTZ1 HAPLN1 HBB HDDC2 HMGN4 HOMER3 HPCAL1 IFIH1 IFIT1 IGBP1 IKBIP IKBKG ISG15 ISLR KRT8 LOX LRPAP1 LYVE1 LZIC MANF MB METTL27 MMAB MRPL1 MRPL11 MRPL17 MRPL20 MRPL28 MRPL42 MRPL46 MRPL47 MRPL49 MRPL55 MRPL57 MRPS10 MRPS15 MRPS18C MRPS23 MRPS27 MRPS31 MSN MTIF3 MX1 MXRA7 MYL9 NAPA NCALD NDUFA2 NDUFA5 NDUFA6 NDUFA8 NDUFB10 NDUFB4 NDUFB5 NDUFB6 NDUFB7 NDUFB9 NDUFC2 NDUFS3 NDUFS8 NEXN NHP2 NIBAN1 NIPSNAP2 NIT1 NOP16 NRM NSRP1 NUBP1 NUBP2 NUCB1 NUCB2 NUDC NUDT16 NUDT2 NUDT21 OGFOD2 OGN OSTF1 OTUB1 P3H3 P3H4 PAIP2B PCBD2 PDCD10 PDCD5 PDCD6 PDZD11 PEA15 PEX19 PFDN1 PFDN6 PGAM1 PGAM2 PLAC9 POLR2J PPP2R5A PRDX6 PSMA1 PSMB8 PSMB9 PSMC6 PSMD10 PSMD12 PSMD6 PSME1 PSME2 PTGIS RALA RANBP1 RANGRF RBM42 RBP2 RDX REEP5 RER1 REXO2 RNF25 RPL10A RPL36 RPRD1B RPS17 RPS26 RSU1 RTRAF S100A16 S100A2 S100A4 S100A8 SARNP SCFD1 SEC22B SF3B6 SFN SH3GLB2 SMIM12 SMUG1 SNF8 SNRPA1 SNRPD2 SNRPF SNU13 SNX5 SNX6 SPARC SRA1 SRI SRP9 SSC5D STIP1 STMN1 STUB1 STX7 SWAP70 TAGLN TAGLN2 TBC1D8B TBCA TFAM TIMM10 TIMMDC1 TIMP2 TMCO1 TMED3 TMEM33 TMOD3 TNXB TP53RK TPM1 TPM2 TPM3 TPM4 TPPP3 TRNT1 TSNAX TTC38 UBAC1 UBE2I UBTD2 UBXN1 UBXN6 UGGT2 USP16 VAMP8 VBP1 VCL VHL VPS37B VPS37C VSNL1 WARS2 YWHAB YWHAE YWHAH ZMPSTE24

Column: 40104_2025_1223_MOESM2_ESM.xlsx-Up-Gene_name
Genes (66): ABCB9 ABCF3 ACTN3 AHCTF1 APOB B4GALT4 BRD10 C6 CDC23 CHD6 CP CPXM2 DHX9 ERAL1 ERGIC3 ERLIN1 FGA FGB FGFBP1 FGG FPGS GSDME HMGCS1 HMGN5 IGFBP2 IGSF3 INTS3 INTS5 INTS9 ITIH4 JCHAIN KIDINS220 LAS1L LBP LEMD3 LSR LYAR MT-ND1 MYBBP1A NOD1 NUDT19 PARP2 PERP POLA1 PPP6R2 PRPF8 RAB2A RALGAPA1 RPL37 RSL1D1 SLC9A1 SMARCA2 SPINT2 TMEM167A TMEM168 TMEM45B TP53BP1 TRAPPC10 TSR1 U2SURP UTP15 UTP25 WDR3 WDR36 WLS ZNF638

Column: 40104_2025_1223_MOESM3_ESM.xlsx-Regulated_list-Gene_name
Genes (362): ABCB9 ABCF3 ACP1 ACTN3 ADI1 AFM AHCTF1 AIP AK2 AK3 AKR1A1 AKR1B1 AKR1D1 ALB ANP32A ANP32B ANXA2 ANXA5 ANXA6 APOB ARHGAP1 ARL6IP1 ARL6IP5 ARMC10 ARPC3 ARPC5 ASPN ATG5 ATP5PB ATP5PD ATP5PO ATP6V1C1 ATP6V1E1 ATP6V1F ATP6V1G1 AUH B4GALT4 BAG5 BAK1 BANF1 BAX BCAP31 BCL10 BICD2 BZW1 C6 CA13 CAB39 CAB39L CALU CASP7 CBFB CDC23 CDX4 CHCHD3 CHD6 CHMP1A CHMP2A CHMP2B CHMP4B CHP1 CLIC2 CNPY4 CNRIP1 COL14A1 COL1A2 COL5A1 COL5A2 COL9A2 COPE COPS2 COPS4 COPS7B COX7A2 CP CRTAP CWC15 CYCS CYRIB DBN1 DCAF13 DCTN3 DDAH1 DHPS DHX9 DIABLO DMAC2L DNAJC19 DNAJC3 DNAJC8 DNAJC9 DOHH DPT EBP EED EFHD2 EIF1B EIF3E EIF3M ERAL1 ERGIC3 ERLIN1 ERP29 EXOC5 EXOC6B EXOC7 FABP1 FAF2 FAM162A FGA FGB FGFBP1 FGG FNBP1 FNTA FPGS FSTL1 FTH1 GBP6 GCHFR GGPS1 GKN1 GKN2 GLT8D2 GM2A GMFB GNA11 GNG12 GRB2 GRPEL1 GSDME GSKIP GSTK1 GSTM3 GSTZ1 HAPLN1 HBB HDDC2 HMGCS1 HMGN5 HOMER3 HPCAL1 IFIH1 IFIT1 IGBP1 IGFBP2 IGSF3 IKBKG INTS3 INTS5 INTS9 ISG15 ISLR ITIH4 JCHAIN KIDINS220 KRT8 LAS1L LBP LEMD3 LOX LRPAP1 LSR LYAR LYVE1 LZIC MANF MB MMAB MRPL1 MRPL11 MRPL17 MRPL20 MRPL28 MRPL42 MRPL46 MRPL47 MRPL49 MRPL55 MRPL57 MRPS10 MRPS15 MRPS18C MRPS23 MRPS27 MRPS31 MSN MT-ND1 MTIF3 MX1 MYBBP1A MYL9 NAPA NCALD NDUFA2 NDUFA5 NDUFA6 NDUFA8 NDUFB10 NDUFB4 NDUFB5 NDUFB6 NDUFB7 NDUFB9 NDUFC2 NDUFS3 NDUFS8 NEXN NHP2 NIBAN1 NIPSNAP2 NIT1 NOD1 NOP16 NRM NSRP1 NUBP1 NUBP2 NUCB1 NUCB2 NUDC NUDT16 NUDT19 NUDT2 NUDT21 OGN OSTF1 OTUB1 P3H3 P3H4 PAIP2B PARP2 PCBD2 PDCD10 PDCD5 PDCD6 PDZD11 PEA15 PERP PEX19 PFDN1 PFDN6 PGAM1 PGAM2 POLA1 POLR2J PPP2R5A PPP6R2 PRDX6 PRPF8 PSMA1 PSMB8 PSMB9 PSMC6 PSMD10 PSMD12 PSMD6 PSME1 PSME2 PTGIS RAB2A RALA RALGAPA1 RANBP1 RANGRF RBM42 RBP2 RDX REEP5 RER1 REXO2 RNF25 RPL10A RPL36 RPL37 RPRD1B RPS17 RPS26 RSL1D1 RSU1 RTRAF S100A16 S100A2 S100A4 S100A8 SARNP SCFD1 SEC22B SF3B6 SFN SH3GLB2 SLC9A1 SMARCA2 SMUG1 SNF8 SNRPA1 SNRPD2 SNRPF SNU13 SNX5 SNX6 SPARC SPINT2 SRA1 SRI SRP9 SSC5D STIP1 STMN1 STUB1 STX7 SWAP70 TAGLN TAGLN2 TBC1D8B TBCA TFAM TIMM10 TIMMDC1 TIMP2 TMCO1 TMED3 TMEM167A TMEM168 TMEM33 TMOD3 TP53BP1 TP53RK TPM1 TPM2 TPM3 TPM4 TPPP3 TRAPPC10 TRNT1 TSNAX TSR1 U2SURP UBAC1 UBE2I UBXN1 UBXN6 UGGT2 USP16 UTP15 UTP25 VAMP8 VBP1 VCL VHL VPS37B VPS37C VSNL1 WARS2 WDR3 WDR36 WLS YWHAB YWHAE YWHAH ZMPSTE24 ZNF638

Column: 40104_2025_1223_MOESM3_ESM.xlsx-Up_list-Gene_name
Genes (63): ABCB9 ABCF3 ACTN3 AHCTF1 APOB B4GALT4 C6 CDC23 CHD6 CP DHX9 ERAL1 ERGIC3 ERLIN1 FGA FGB FGFBP1 FGG FPGS GSDME HMGCS1 HMGN5 IGFBP2 IGSF3 INTS3 INTS5 INTS9 ITIH4 JCHAIN KIDINS220 LAS1L LBP LEMD3 LSR LYAR MT-ND1 MYBBP1A NOD1 NUDT19 PARP2 PERP POLA1 PPP6R2 PRPF8 RAB2A RALGAPA1 RPL37 RSL1D1 SLC9A1 SMARCA2 SPINT2 TMEM167A TMEM168 TP53BP1 TRAPPC10 TSR1 U2SURP UTP15 UTP25 WDR3 WDR36 WLS ZNF638

Column: 40104_2025_1223_MOESM3_ESM.xlsx-Down_list-Gene_name
Genes (299): ACP1 ADI1 AFM AIP AK2 AK3 AKR1A1 AKR1B1 AKR1D1 ALB ANP32A ANP32B ANXA2 ANXA5 ANXA6 ARHGAP1 ARL6IP1 ARL6IP5 ARMC10 ARPC3 ARPC5 ASPN ATG5 ATP5PB ATP5PD ATP5PO ATP6V1C1 ATP6V1E1 ATP6V1F ATP6V1G1 AUH BAG5 BAK1 BANF1 BAX BCAP31 BCL10 BICD2 BZW1 CA13 CAB39 CAB39L CALU CASP7 CBFB CDX4 CHCHD3 CHMP1A CHMP2A CHMP2B CHMP4B CHP1 CLIC2 CNPY4 CNRIP1 COL14A1 COL1A2 COL5A1 COL5A2 COL9A2 COPE COPS2 COPS4 COPS7B COX7A2 CRTAP CWC15 CYCS CYRIB DBN1 DCAF13 DCTN3 DDAH1 DHPS DIABLO DMAC2L DNAJC19 DNAJC3 DNAJC8 DNAJC9 DOHH DPT EBP EED EFHD2 EIF1B EIF3E EIF3M ERP29 EXOC5 EXOC6B EXOC7 FABP1 FAF2 FAM162A FNBP1 FNTA FSTL1 FTH1 GBP6 GCHFR GGPS1 GKN1 GKN2 GLT8D2 GM2A GMFB GNA11 GNG12 GRB2 GRPEL1 GSKIP GSTK1 GSTM3 GSTZ1 HAPLN1 HBB HDDC2 HOMER3 HPCAL1 IFIH1 IFIT1 IGBP1 IKBKG ISG15 ISLR KRT8 LOX LRPAP1 LYVE1 LZIC MANF MB MMAB MRPL1 MRPL11 MRPL17 MRPL20 MRPL28 MRPL42 MRPL46 MRPL47 MRPL49 MRPL55 MRPL57 MRPS10 MRPS15 MRPS18C MRPS23 MRPS27 MRPS31 MSN MTIF3 MX1 MYL9 NAPA NCALD NDUFA2 NDUFA5 NDUFA6 NDUFA8 NDUFB10 NDUFB4 NDUFB5 NDUFB6 NDUFB7 NDUFB9 NDUFC2 NDUFS3 NDUFS8 NEXN NHP2 NIBAN1 NIPSNAP2 NIT1 NOP16 NRM NSRP1 NUBP1 NUBP2 NUCB1 NUCB2 NUDC NUDT16 NUDT2 NUDT21 OGN OSTF1 OTUB1 P3H3 P3H4 PAIP2B PCBD2 PDCD10 PDCD5 PDCD6 PDZD11 PEA15 PEX19 PFDN1 PFDN6 PGAM1 PGAM2 POLR2J PPP2R5A PRDX6 PSMA1 PSMB8 PSMB9 PSMC6 PSMD10 PSMD12 PSMD6 PSME1 PSME2 PTGIS RALA RANBP1 RANGRF RBM42 RBP2 RDX REEP5 RER1 REXO2 RNF25 RPL10A RPL36 RPRD1B RPS17 RPS26 RSU1 RTRAF S100A16 S100A2 S100A4 S100A8 SARNP SCFD1 SEC22B SF3B6 SFN SH3GLB2 SMUG1 SNF8 SNRPA1 SNRPD2 SNRPF SNU13 SNX5 SNX6 SPARC SRA1 SRI SRP9 SSC5D STIP1 STMN1 STUB1 STX7 SWAP70 TAGLN TAGLN2 TBC1D8B TBCA TFAM TIMM10 TIMMDC1 TIMP2 TMCO1 TMED3 TMEM33 TMOD3 TP53RK TPM1 TPM2 TPM3 TPM4 TPPP3 TRNT1 TSNAX UBAC1 UBE2I UBXN1 UBXN6 UGGT2 USP16 VAMP8 VBP1 VCL VHL VPS37B VPS37C VSNL1 WARS2 YWHAB YWHAE YWHAH ZMPSTE24

Column: 40104_2025_1223_MOESM4_ESM.xlsx-Regulated_list-Gene_name
Genes (309): ABCB9 ABCF3 ABRACL ACP1 ACTN3 ADI1 AIP AK2 AK3 AKR1A1 AKR1B1 AKR1D1 ANP32A ANP32B ANXA2 ANXA5 ANXA6 APOB ARHGAP1 ARL6IP5 ARPC3 ARPC5 ASPN ATG5 ATP5PB ATP5PD ATP5PO ATP6V1C1 ATP6V1E1 ATP6V1F ATP6V1G1 AUH B4GALT4 BAG5 BAK1 BANF1 BAX BCAP31 BICD2 BZW1 CA13 CAB39 CAB39L CALU CASP7 CBFB CDC23 CDX4 CHCHD3 CHD6 CHMP1A CHMP2A CHMP2B CHMP4B CHP1 CHP2 CLIC2 CNPY4 COL14A1 COL1A2 COL5A1 COL5A2 COL9A2 COPE COPS2 COPS4 COPS7B CP CPXM2 CRTAP CWC15 CYCS CYRIB DBN1 DCAF13 DHPS DHX9 DMAC2L DNAJC19 DNAJC3 DNAJC8 DNAJC9 DOHH EBP EED EFHD2 EIF1B EIF3E EIF3M ERAL1 ERGIC3 ERLIN1 EXOC5 EXOC6B EXOC7 FABP1 FAF2 FGA FGB FGG FNBP1 FNTA FPGS FTH1 GBP6 GGPS1 GMFB GNA11 GNG12 GRB2 GRPEL1 GSKIP GSTM3 GSTP1 GSTZ1 HBB HDDC2 HMGCS1 HPCAL1 IFIH1 IFIT1 IGBP1 INTS3 INTS9 ISG15 ISLR KIDINS220 LAS1L LBP LEMD3 LRPAP1 LYAR MANF MB METTL27 MRPL1 MRPL11 MRPL17 MRPL20 MRPL28 MRPL42 MRPL46 MRPL47 MRPL49 MRPL55 MRPS10 MRPS15 MRPS18C MRPS27 MSN MT-ND1 MX1 MYBBP1A MYL9 NAPA NCALD NDUFA2 NDUFA5 NDUFA6 NDUFA8 NDUFB10 NDUFB5 NDUFB6 NDUFB7 NDUFB9 NDUFC2 NDUFS3 NDUFS8 NHP2 NIPSNAP2 NIT1 NOD1 NOP16 NSRP1 NUBP1 NUBP2 NUCB1 NUCB2 NUDC NUDT19 NUDT2 NUDT21 OGFOD2 OGN OTUB1 P3H3 P3H4 PARP2 PCBD2 PDCD10 PDCD5 PDCD6 PDZD11 PEA15 PERP PEX19 PFDN1 PFDN6 PGAM1 PGAM2 POLA1 POLR2J PPP2R5A PPP6R2 PRDX6 PRPF8 PSMA1 PSMB8 PSMB9 PSMC6 PSMD10 PSMD12 PSMD6 PSME1 PSME2 PTGIS RAB2A RALA RALGAPA1 RANBP1 RANGRF RBM42 RBP2 RDX REEP5 RER1 REXO2 RNF25 RPL10A RPL36 RPL37 RPRD1B RPS17 RPS26 RSL1D1 RSU1 RTRAF SARNP SCFD1 SEC22B SF3B6 SFN SH3GLB2 SLC9A1 SMARCA2 SNF8 SNRPA1 SNRPD2 SNRPF SNU13 SNX5 SNX6 SPARC SPINT2 SRI SRP9 STIP1 STMN1 STUB1 STX7 TAGLN TAGLN2 TBC1D8B TBCA TFAM TIMM10 TIMMDC1 TIMP2 TMCO1 TMED3 TMEM167A TMEM33 TMOD3 TNXB TP53BP1 TP53RK TPM1 TPM2 TPM3 TPM4 TPPP3 TRAPPC10 TRNT1 TSNAX TSR1 TTC38 U2SURP UBE2I UBTD2 UBXN1 UBXN6 UGGT2 USP16 UTP15 UTP25 VAMP8 VBP1 VCL VHL VPS37B VPS37C VSNL1 WARS2 WDR3 WDR36 YWHAB YWHAE YWHAH ZMPSTE24

Column: 40104_2025_1223_MOESM4_ESM.xlsx-Up_list-Gene_name
Genes (50): ABCB9 ABCF3 ACTN3 APOB B4GALT4 CDC23 CHD6 CP CPXM2 DHX9 ERAL1 ERGIC3 ERLIN1 FGA FGB FGG FPGS HMGCS1 INTS3 INTS9 KIDINS220 LAS1L LBP LEMD3 LYAR MT-ND1 MYBBP1A NOD1 NUDT19 PARP2 PERP POLA1 PPP6R2 PRPF8 RAB2A RALGAPA1 RPL37 RSL1D1 SLC9A1 SMARCA2 SPINT2 TMEM167A TP53BP1 TRAPPC10 TSR1 U2SURP UTP15 UTP25 WDR3 WDR36

Column: 40104_2025_1223_MOESM4_ESM.xlsx-Down_list-Gene_name
Genes (259): ABRACL ACP1 ADI1 AIP AK2 AK3 AKR1A1 AKR1B1 AKR1D1 ANP32A ANP32B ANXA2 ANXA5 ANXA6 ARHGAP1 ARL6IP5 ARPC3 ARPC5 ASPN ATG5 ATP5PB ATP5PD ATP5PO ATP6V1C1 ATP6V1E1 ATP6V1F ATP6V1G1 AUH BAG5 BAK1 BANF1 BAX BCAP31 BICD2 BZW1 CA13 CAB39 CAB39L CALU CASP7 CBFB CDX4 CHCHD3 CHMP1A CHMP2A CHMP2B CHMP4B CHP1 CHP2 CLIC2 CNPY4 COL14A1 COL1A2 COL5A1 COL5A2 COL9A2 COPE COPS2 COPS4 COPS7B CRTAP CWC15 CYCS CYRIB DBN1 DCAF13 DHPS DMAC2L DNAJC19 DNAJC3 DNAJC8 DNAJC9 DOHH EBP EED EFHD2 EIF1B EIF3E EIF3M EXOC5 EXOC6B EXOC7 FABP1 FAF2 FNBP1 FNTA FTH1 GBP6 GGPS1 GMFB GNA11 GNG12 GRB2 GRPEL1 GSKIP GSTM3 GSTP1 GSTZ1 HBB HDDC2 HPCAL1 IFIH1 IFIT1 IGBP1 ISG15 ISLR LRPAP1 MANF MB METTL27 MRPL1 MRPL11 MRPL17 MRPL20 MRPL28 MRPL42 MRPL46 MRPL47 MRPL49 MRPL55 MRPS10 MRPS15 MRPS18C MRPS27 MSN MX1 MYL9 NAPA NCALD NDUFA2 NDUFA5 NDUFA6 NDUFA8 NDUFB10 NDUFB5 NDUFB6 NDUFB7 NDUFB9 NDUFC2 NDUFS3 NDUFS8 NHP2 NIPSNAP2 NIT1 NOP16 NSRP1 NUBP1 NUBP2 NUCB1 NUCB2 NUDC NUDT2 NUDT21 OGFOD2 OGN OTUB1 P3H3 P3H4 PCBD2 PDCD10 PDCD5 PDCD6 PDZD11 PEA15 PEX19 PFDN1 PFDN6 PGAM1 PGAM2 POLR2J PPP2R5A PRDX6 PSMA1 PSMB8 PSMB9 PSMC6 PSMD10 PSMD12 PSMD6 PSME1 PSME2 PTGIS RALA RANBP1 RANGRF RBM42 RBP2 RDX REEP5 RER1 REXO2 RNF25 RPL10A RPL36 RPRD1B RPS17 RPS26 RSU1 RTRAF SARNP SCFD1 SEC22B SF3B6 SFN SH3GLB2 SNF8 SNRPA1 SNRPD2 SNRPF SNU13 SNX5 SNX6 SPARC SRI SRP9 STIP1 STMN1 STUB1 STX7 TAGLN TAGLN2 TBC1D8B TBCA TFAM TIMM10 TIMMDC1 TIMP2 TMCO1 TMED3 TMEM33 TMOD3 TNXB TP53RK TPM1 TPM2 TPM3 TPM4 TPPP3 TRNT1 TSNAX TTC38 UBE2I UBTD2 UBXN1 UBXN6 UGGT2 USP16 VAMP8 VBP1 VCL VHL VPS37B VPS37C VSNL1 WARS2 YWHAB YWHAE YWHAH ZMPSTE24

Column: 40104_2025_1223_MOESM7_ESM.xlsx-Q1_Pathway2Protein-Gene_name
Genes (40): AK2 ALB ATP5PD ATP6V1C1 ATP6V1G1 BAK1 CAB39 CAB39L CASP7 CHMP2A GNG12 GSTP1 HDDC2 NAPA NDUFA5 NDUFA6 NDUFA8 NDUFB10 NDUFB4 NDUFB5 NDUFB7 NDUFB9 NDUFC2 NUDT16 PGAM1 PGAM2 PPP2R5A PSME1 PSME2 PTGIS SFN STX7 TFAM TPM1 TPM2 TPM3 TPM4 YWHAB YWHAE YWHAH

Column: 40104_2025_1223_MOESM7_ESM.xlsx-Q2_Pathway2Protein-Gene_name
Genes (75): AKR1A1 AKR1B1 AKR1D1 ARPC5 ATG5 ATP5PB ATP5PO ATP6V1E1 ATP6V1F BAX BCL10 CHMP1A CHMP2B CHMP4B COL14A1 COL1A2 COL5A1 COL5A2 COL9A2 COX7A2 CYCS DIABLO DNAJC3 ERP29 FNTA FTH1 GGPS1 GRB2 GSTK1 GSTM3 IFIH1 IGBP1 IKBKG LRPAP1 MRPL1 MRPL11 MRPL28 MRPS10 MRPS18C MSN MYL9 NDUFA2 NDUFB6 NDUFS3 NDUFS8 NHP2 PCBD2 PRDX6 PSMA1 PSMB8 PSMB9 PSMC6 PSMD12 PSMD6 RDX REXO2 RPL10A RPL36 RPS17 RPS26 SEC22B SH3GLB2 SNU13 SNX5 SNX6 STUB1 UBE2I UBXN1 UBXN6 UGGT2 VAMP8 VHL VPS37B VPS37C ZMPSTE24

Column: 40104_2025_1223_MOESM7_ESM.xlsx-Q3_Pathway2Protein-Gene_name
Genes (11): C6 CP FGA FGB FGG NOD1 RPL37 TP53BP1 UTP15 WDR3 WDR36

Column: 40104_2025_1223_MOESM7_ESM.xlsx-Regulated_Pathway2Protein-Gene_name
Genes (113): ACP1 AK2 AKR1A1 AKR1B1 AKR1D1 APOB ATG5 ATP5PB ATP5PD ATP5PO ATP6V1C1 ATP6V1E1 ATP6V1F ATP6V1G1 BAK1 BAX BCL10 CASP7 CDC23 COL14A1 COL1A2 COL5A1 COL5A2 COL9A2 COX7A2 CP CYCS DIABLO FABP1 FNTA FPGS FTH1 GGPS1 GNG12 GRB2 GSTK1 GSTM3 GSTP1 HMGCS1 IFIH1 IKBKG ISG15 LBP LRPAP1 MMAB MRPL1 MRPL11 MRPL17 MRPL20 MRPL28 MRPS10 MRPS15 MRPS18C MT-ND1 NAPA NDUFA2 NDUFA5 NDUFA6 NDUFA8 NDUFB10 NDUFB4 NDUFB5 NDUFB6 NDUFB7 NDUFB9 NDUFC2 NDUFS3 NDUFS8 NHP2 NOD1 PARP2 PCBD2 PERP PPP2R5A PRDX6 PSMA1 PSMB8 PSMB9 PSMC6 PSMD12 PSMD6 PSME1 PSME2 PTGIS RBP2 REXO2 RPL10A RPL36 RPL37 RPS17 RPS26 SEC22B SFN SLC9A1 SMARCA2 SMUG1 SNU13 STX7 TP53BP1 TPM1 TPM2 TPM3 TPM4 UBE2I UTP15 VAMP8 VHL WDR3 WDR36 YWHAB YWHAE YWHAH ZMPSTE24

Column: 40104_2025_1223_MOESM10_ESM.csv--Gene_name
Genes (76): AK2 AK3 ATP5PB ATP5PD ATP5PO ATP6V1F CHCHD3 COPE COX7A2 CYCS DCAF13 DCTN3 DMAC2L DOHH EIF1B EIF3E EIF3M ERAL1 GRPEL1 ISG15 LYAR METTL27 MRPL1 MRPL11 MRPL17 MRPL20 MRPL28 MRPL42 MRPL46 MRPL47 MRPL49 MRPL55 MRPL57 MRPS10 MRPS15 MRPS18C MRPS23 MRPS27 MRPS31 MT-ND1 MTIF3 NDUFA2 NDUFA5 NDUFA6 NDUFA8 NDUFB10 NDUFB4 NDUFB5 NDUFB6 NDUFB7 NDUFB9 NDUFC2 NDUFS3 NDUFS8 NHP2 NIPSNAP2 NOP16 POLR2J REXO2 RPL10A RPL36 RPL37 RPS17 RPS26 RSL1D1 SNRPD2 SNRPF SNU13 SRP9 TIMM10 TIMMDC1 TSR1 UTP15 UTP25 WDR3 WDR36
